Paper: PMC12443813
Source: Rummagene, which extracts columns of genes from supplementary tables. Genes are given as human symbols even where the study used another organism, and not in the table's order.

Column: CCS3-19-e70047-s001.docx-1-Gene
Genes (7): IFNGR2, APOBEC3G, LDHB, CSK, CD4, GAPDH, HLA-A
